Paper: PMC5780181
Gene lists read by software from the paper's tables and supplementary files (Rummagene). Names were converted to human gene symbols, whatever the organism studied; row order is not kept.

Column: mmr-17-01-0891.nxml--A_Upregulated
Caption: nodes, such as DRD2 and TGFB1 with a high degree score are presented in **Table I**  Top 10 upregulated and downregulated nodes of the protein-protein interaction network centrality analysisGeneKITMAPK14CD40CD79ACD36CHD4POLR2KSF3A2SF3B3CD40LGB, DownregulatedTGFB1EDN1ADCY2SAA1UBL4ACCT5PRKCADRD2HSPD1RPS20
Genes (20): ADCY2 CCT5 CD36 CD40 CD40LG CD79A CHD4 DRD2 EDN1 HSPD1 KIT MAPK14 POLR2K PRKCA RPS20 SAA1 SF3A2 SF3B3 TGFB1 UBL4A
